Source: Rummagene, which extracts columns of genes from supplementary tables. Genes are given as human symbols even where the study used another organism, and not in the table's order.

Genes (23): ADAMDEC1, APOA4, B3GNT8, C1RL, C9, CD14, CFHR3, CFHR5, COL6A3, FGL1, ITIH3, LBP, LRG1, MMP2, PON3, PTPRD, PTPRS, QSOX1, REG1A, SAA1, SERPINA10, SHBG, TFRC
Column: 13098_2023_1229_MOESM8_ESM.docx-0-Protein
Caption: separations between the baseline and after dapagliflozin treatment in the T2D patients (R2Y = 0.**8**)  Additional file 8: Table S1. Increased proteins in the T2D patients after dapagliflozin treatment

Genes (15): ACY1, AFM, ALDH1A1, ALDH9A1, ALDOB, APOL1, ATRN, C3, DDT, FBP1, FN1, GBE1, HPD, PSMA4, THBS4
Column: 13098_2023_1229_MOESM9_ESM.docx-0-Protein
Caption: were increased, and 15 were decreased (Additional file 8: Table S1 and Additional file **9**)  Additional file 9: Table S2. Decreased proteins in the T2D patients after dapagliflozin treatment

Paper: PMC10694884
